Gene lists read by software from the paper's tables and supplementary files (Rummagene). Names were converted to human gene symbols, whatever the organism studied; row order is not kept.

Genes (54): BEST1 FAM161A CRB1 ABCA4 GUCA1B RGR CRX TTC8 PRPF6 LRAT IDH3B PRPF3 ZNF513 IMPDH1 RP1 PRPF31 RP9 RPE65 PRPH2 RLBP1 MERTK KLHL7 SNRNP200 PDE6B ROM1 SAG DHDDS PDE6G RP2 IMPG2 PDE6A TULP1 CNGB1 CLRN1 PRCD CERKL TOPORS EYS RBP3 PROM1 RPGR CNGA1 NRL RHO OFD1 USH2A NR2E3 MAK PRPF8 FSCN2 CA4 SPATA7 SEMA4A RDH12
Column: v1.xml-Table_1-Symbol

Genes (12): USH1C ADGRV1 CDH23 MYO7A HARS1 ABHD12 USH1G CLRN1 WHRN CIB2 USH2A PCDH15
Column: v1.xml-Table_2-Symbol

Genes (17): BBS7 BBS5 TRIM32 SDCCAG8 TTC8 BBS1 CEP290 INPP5E LZTFL1 BBS10 MKS1 BBS2 BBS12 MKKS BBS9 ARL6 BBS4
Column: v1.xml-Table_3-Symbol

Paper: PMC3856531
